Gene lists read by software from the paper's tables and supplementary files (Rummagene). Names were converted to human gene symbols, whatever the organism studied; row order is not kept.

Genes (258): CLK1, VRK1, EIF2AK3, RPS6KA3, GRK4, NEK7, VRK2, PRKX, PINK1, PKN1, NIM1K, DYRK1B, CLK3, PLK4, DCLK1, MAP2K5, GSK3A, CAMK2B, BRSK2, RPS6KA4, IKBKB, SIK2, MAP3K5, CAMK1G, CDK14, GRK3, NUAK2, PRKCE, CDK18, FAM20C, RPS6KA5, CDC42BPB, CLK2, MAPK3, PRKD2, CAMK1D, PHKG2, MAP2K1, PRKCB, DAPK2, MYO3B, NEK2, IRAK4, CDC7, TBK1, RIPK3, STK32B, BMPR2, CSNK2A1, STK24, CAMK4, CHEK1, CDK2, GRK6, MAP3K10, CDK9, EIF2AK1, MARK2, MAP3K6, STK3, SGK1, MAPK1, PRKACB, STK11, HUNK, HASPIN, TGFBR1, DAPK3, TTBK1, AKT1, DSTYK, NUAK1, PAK6, NEK9, PRKCI, STK10, WNK1, CLK4, MAPKAPK5, HIPK2, STK26, MAP3K1, MAP4K5, BUB1, MAP3K15, AAK1, HIPK1, DAPK1, SNRK, PIM1, STK25, STK38L, MAP3K20, GRK1, MAPK9, ROCK1, MARK1, MAP2K2, GRK5, MAPK8, CSNK2A2, SLK, EEF2K, MAPKAPK2, PASK, MELK, MYLK4, CDKL1, LATS1, IRAK1, ACVR1, NEK3, MAPKAPK3, RAF1, CDK7, CDK5, PKN2, PAK3, MAP3K2, AURKA, PRKD1, PHKG1, MASTL, AKT3, PRKCA, PLK1, CAMK2D, GRK2, PKN3, MAPK10, SRPK3, GSK3B, NEK11, ACVR2A, CDK10, BMP2K, BMPR1B, TGFBR2, HIPK3, MKNK2, ROCK2, ACVR2B, MINK1, AKT2, MOK, MAK, MTOR, PLK3, TAOK2, NEK8, RPS6KA2, CDK13, TSSK1B, CDC42BPA, PRKACA, BRAF, ATM, MAPK15, OSR1, CDK1, CDK8, PRKDC, DYRK4, PAK1, CAMKK2, MAP3K9, CDK19, PRKCD, DYRK2, PAK4, MAP4K4, CAMK2G, TSSK2, PIM2, PLK2, PRKD3, LATS2, HIPK4, SRPK2, SGK3, NEK1, NLK, TRPM7, TRPM6, STK33, PRKCG, CAMKK1, PBK, CHEK2, WNK3, MAP3K3, SRPK1, MARK3, TP53RK, DYRK1A, CDK12, DYRK3, SMG1, UHMK1, MAPK11, CILK1, MST1, BMPR1A, RPS6KA6, EIF2AK4, PAK2, TLK1, LRRK2, CDKL5, ERN1, SIK3, BRSK1, NEK5, ULK1, RIPK1, MAP4K1, MAP3K21, ULK2, SBK1, DCLK2, ATR, PRKG2, MAP3K19, PDK1, CIT, EIF2AK2, CDK4, MAPK7, CDK17, TTK, CDK3, CDK16, CDK6, PAK5, RIPK4, MAP3K11, CAMK2A, MKNK1, STK32C, TSSK6, CHUK, MYO3A, PRKG1, MARK4, ACVR1B, TNIK, TTBK2, NEK4, GAK, GCK, TLK2, WNK4, IKBKE, RIPK2, NEK6, BCKDK, PIM3, MOS
Column: 41421_2025_809_MOESM7_ESM.xlsx-Kinome_Annotation-Gene_Names_Human_Johnson_et_al_2023

Genes (303): PRKCQ, PHKG1, TLK1, PRKACG, TSSK2, STK4, LATS2, STK38, MAP3K7, CHUK, CLK2, PHKG2, AKT2, PRKCB, WNK3, CLK1, RPS6KB2, MAP4K2, PIM3, CAMK1D, CSNK1A1, CSNK1G3, NLK, MAPKAPK3, AKT1, CAMK2B, CSNK1G2, CDK16, CLK4, PINK1, CDK9, AAK1, ROCK1, MAP4K4, TLK2, MKNK2, SRPK2, MELK, FAM20C, MAPK1, DYRK1A, MAP4K1, PRP4K, CDK7, STK26, MAPK9, EIF2AK4, MYLK2, MYO3A, MAP2K5, PRKACA, ACVR2A, MTOR, RIPK4, MOK, MAPK12, PBK, MYLK, NEK11, CDK6, MINK1, WNK1, STK16, NIM1K, STK25, RIPK1, CLK3, PASK, MAP3K21, STK39, PAK1, MAP3K2, PAK2, RPS6KA4, MAP3K3, BRAF, MAPKAPK5, CDKL1, MAP4K5, PDPK1, MAP3K11, GSK3A, IKBKE, SRPK1, CDC7, CDK14, PDK1, MAP2K1, UHMK1, PNCK, CAMKK1, ACVR2B, PRKCE, HIPK4, CSNK2A2, TP53RK, BMP2K, PRKX, CDK8, PRKCA, BMPR1A, NEK8, MAPK8, MARK2, TTBK2, OXSR1, EEF2K, CDK10, MYLK3, DAPK3, MAP3K8, TAOK1, MAP3K9, SNRK, NEK5, RPS6KB1, BCKDK, PLK3, CSNK1A1L, CDK1, NEK4, MAP3K14, SGK1, MAP2K2, GRK4, PRKCD, GRK7, MAK, SRPK3, PLK2, MYLK4, NUAK1, RPS6KA1, HIPK1, CDC42BPA, DYRK3, CDC42BPB, PRKD2, PRKCG, DYRK1B, MARK1, PRKDC, CDK3, PRKG2, CIT, ATR, MAP3K19, MAPKAPK2, DYRK4, CDK13, PRKCZ, SGK3, TAOK3, HASPIN, PLK1, MASTL, PRKG1, LRRK2, STK33, AURKC, PKN2, PIM1, PRKAA1, ERN2, NEK3, BRSK2, CAMK1, RPS6KA2, HIPK2, GRK1, CDK2, DAPK2, STK11, AKT3, MARK4, MYO3B, BMPR2, CDKL5, RPS6KA6, EIF2AK1, TGFBR2, PRKACB, IKBKB, GRK3, TTBK1, MAP3K15, NUAK2, MAPK10, ALPK1, MKNK1, GSK3B, MAPK13, MAP4K3, TGFBR1, MAPK7, NEK7, PRKCH, CSNK1D, CAMK2D, PRKCI, BMPR1B, BRSK1, SIK1, CAMK1G, CILK1, MAP3K12, DAPK1, EIF2AK2, HIPK3, RPS6KA5, STK17A, ULK1, TRPM6, ULK2, SBK1, AURKA, CDK12, DCLK2, EIF2AK3, HUNK, MAP3K1, VRK2, SLK, NEK6, CAMK2G, TAOK2, BUB1, RAF1, CAMK2A, CSNK2A1, MAPK3, CDK5, PIM2, IRAK4, STK3, TSSK6, CDK19, PKN3, NEK9, PAK5, DCLK1, MOS, ACVR1, TBK1, LATS1, PAK4, DSTYK, GRK6, MAP3K5, GRK2, MAP3K6, CAMKK2, NEK1, TSSK1B, PDK4, RIPK2, NEK2, GRK5, SIK2, SMG1, CDK4, PRKD1, TNIK, RIPK3, ACVR1B, STK38L, MAPK14, STK24, DYRK2, IRAK1, MAP3K20, CSNK1E, STK10, TTK, CDK17, CDK18, PLK4, TRPM7, STK32B, PKN1, PRKAA2, PRKD3, WNK4, STK32C, GAK, MARK3, VRK1, CHEK2, MAPK11, ROCK2, CHEK1, ERN1, PAK6, AURKB, RPS6KA3, SIK3, MAPK15, PAK3, CAMK4, CSNK1G1, ATM, MAP3K10, DMPK
Column: 41421_2025_809_MOESM8_ESM.xlsx-a_PDAD-mouse_kinase; 41421_2025_809_MOESM8_ESM.xlsx-b_SlpWT-mouse_kinase; 41421_2025_809_MOESM8_ESM.xlsx-c_SD6RS3-mouse_kinase; 41421_2025_809_MOESM8_ESM.xlsx-d_SD6S6-mouse_kinase; 41421_2025_809_MOESM8_ESM.xlsx-e_PDPS-mouse_kinase; and 22 more

Genes (263): CDK5, ULK1, SGK1, IKBKB, GRK7, CAMK1D, MAPK1, DAPK2, CDKL1, SIK2, SRPK3, GSK3B, PDK1, PAK6, EIF2AK3, VRK2, CDK8, PRKCB, SNRK, AAK1, PRKDC, LATS1, NUAK1, NEK2, TBK1, GRK6, GCK, TSSK6, EIF2AK2, CLK1, MAK, MAP4K1, CSNK2A1, MAPK10, CAMK4, RPS6KA4, MAP3K11, TTBK1, UHMK1, TP53RK, MAP3K6, PRKCG, SRPK1, CLK4, MAP3K9, NEK4, TTBK2, ROCK1, HIPK4, NEK11, EIF2AK4, NUAK2, MAP3K1, PIM2, FAM20C, PIM1, CILK1, ERN1, IRAK1, RIPK2, HIPK1, BMPR1A, MAP3K20, AKT3, DAPK3, NEK9, MAPK3, MAP4K4, NEK5, ATM, OSR1, CDC7, CDK3, CDC42BPB, MOS, ACVR1, CLK2, CDK6, MOK, PINK1, MAP3K3, MAP3K19, MAP3K15, CAMK1G, PRKD2, CAMK2D, DYRK2, CSNK2A2, BRSK2, PRKG2, MYLK2, MKNK1, MAPKAPK2, MAPK11, AKT2, NIM1K, MELK, RPS6KA2, EIF2AK1, MAP2K5, MYO3A, MYLK3, CAMKK2, TTK, CDK1, GRK2, MASTL, MYLK4, PLK4, DAPK1, IKBKE, PAK5, GSK3A, ROCK2, CHEK2, RPS6KA5, CDKL5, MARK2, TSSK1B, STK3, MARK1, PASK, CDK17, SIK3, STK25, NEK3, BMP2K, STK17A, VRK1, ATR, CAMK2B, PAK2, MAP3K5, CDK14, HIPK3, AURKA, PRKD1, TRPM7, MINK1, MARK4, GRK1, MKNK2, RPS6KA6, PLK2, STK32B, PIM3, MAP2K2, LRRK2, RPS6KA3, MAP3K10, NEK8, MAP4K5, DSTYK, STK11, TAOK2, PRKCI, GRK5, HUNK, PKN3, CDK19, HASPIN, SRPK2, MAPKAPK3, PRKACB, PBK, PAK4, CDK13, BRAF, GRK3, CDK10, CDK4, BRSK1, STK24, CDC42BPA, MARK3, TLK2, RIPK3, TGFBR1, NEK1, CDK2, PRKACA, HIPK2, MAPK15, MYLK, PRKX, PKN2, SMG1, STK10, CDK7, RAF1, MAPK8, RIPK1, NEK6, BMPR2, TNIK, PRKD3, STK26, DYRK1B, PKN1, WNK4, ACVR2A, RIPK4, PAK1, ULK2, CAMK2G, TGFBR2, WNK1, DCLK2, TSSK2, SLK, LATS2, CDK16, WNK3, MAPK7, PLK3, PAK3, CDK18, PRKCA, BMPR1B, BUB1, MAP2K1, MYO3B, DYRK4, PRKCD, PHKG2, AKT1, NEK7, NLK, CAMKK1, CHUK, TRPM6, PRKCE, SGK3, MTOR, ACVR1B, CDK9, MAP3K21, GAK, STK38L, CHEK1, MST1, SBK1, MAP3K2, CDK12, GRK4, PRKG1, IRAK4, CAMK2A, STK32C, DYRK1A, CLK3, PLK1, TLK1, DYRK3, CIT, MAPK9, BCKDK, STK33, DCLK1, MAPKAPK5, ACVR2B, EEF2K, PHKG1
Column: 41421_2025_809_MOESM8_ESM.xlsx-a_PDAD-kinase; 41421_2025_809_MOESM8_ESM.xlsx-b_SlpWT-kinase; 41421_2025_809_MOESM8_ESM.xlsx-c_SD6RS3-kinase; 41421_2025_809_MOESM8_ESM.xlsx-d_SD6S6-kinase; 41421_2025_809_MOESM8_ESM.xlsx-e_PDPS-kinase; and 22 more

Genes (84): NCOR1, PCDH11Y, PPP1R9B, PPP1R18, TP53BP2, FER, TNS1, RYR1, PPP1R14D, PPP1R12B, PPP1R1C, ANKRD28, LMTK1, RB1CC1, PPP1R15B, AURKB, GRM5, RIF1, BCL2L1, BCL2L2, AKAP11, MKI67, SFI1, BCL2, NOC2L, ITPR1, AKAP9, PPP1R16B, RB1, DVL1, CDCA2, PPP1R3E, CENPE, PPP1R16A, GRM1, NOM1, MPHOSPH10, AURKA, PPP1R3A, TRPC5, AKAP1, SLC12A2, CLCN7, PPP1R12A, KCNA6, PPP1R10, TPRN, PPP1R15A, EIF2S2, YLPM1, BRCA1, PLCL1, PPP1R12C, SCD5, TSC2, SH3RF2, PPP1R3D, AHCYL1, PPP1R9A, KCNQ2, OPN3, ZFYVE9, PPP1R3F, PPP1R2, CEP192, PPP1R1B, PPP1R1A, ZFYVE16, APC, KNL1, SFPQ, KIF18A, RRP1B, LRRN2, NEK2, PPP1R3B, PPP1R8, PPP1R3C, NONO, PPP1R11, ANKRD42, WBP11, OCA2, STAU1
Column: 41421_2025_809_MOESM10_ESM.xlsx-a_PP1_RVxF_seq-Gene

Genes (22): FBXO43, ESPL1, CHEK2, NHS, CFAP20DC, BRCA2, DENND2C, CCNG1, TJP1, CIP2A, MXD3, ANKHD1, RACGAP1, ARHGEF2, KCNH8, KIF4A, AXIN1, CDCA2, BUB1B, SYT16, STON1, FOXO3
Column: 41421_2025_809_MOESM10_ESM.xlsx-c_PP2A_LxxIxE_seq-Gene

Genes (18): NFATC3, TET1, NFATC4, ANKRD34C, CDR2, KCNJ8, NFATC1, KCNK18, NFATC2, KSR2, SGK2, ACACB, NFIX, TMEM200A, CLSPN, RIMS1, SAV1, U2AF2
Column: 41421_2025_809_MOESM10_ESM.xlsx-e_PP2B_LxvP_seq-GeneName

Genes (20): AKAP5, KCNH6, NFATC1, NRG2, WNK2, FLNA, MTF1, PCLO, KCNN2, RTN1, NFATC3, SSC5D, LCORL, RCAN1, SLC4A7, KCNK18, NFATC2, CABIN1, SLC9A1, NFATC4
Column: 41421_2025_809_MOESM10_ESM.xlsx-g_PP2B_PxIxI_seq-GeneName

Paper: PMC12187926
